Gene lists read by software from the paper's tables and supplementary files (Rummagene). Names were converted to human gene symbols, whatever the organism studied; row order is not kept.

Genes (7): BOD1L1, CFTR, AGBL2, NECTIN1, POR, RET, ZNF638
Column: CJP2-2-234-s001.docx-0-Gene
Caption: Supplementary methods  Click here for additional data file

Paper: PMC5068194
